Paper: PMC12413563
Gene lists read by software from the paper's tables and supplementary files (Rummagene). Names were converted to human gene symbols, whatever the organism studied; row order is not kept.

Column: MCO2-6-e70368-s005.xlsx-Targetscan-GNG12
Genes (995): ABAT, ABCA1, ABCA2, ABI2, ACER2, ACVR1, ACVR2A, ADAM19, ADAM22, ADAM23, ADAMTS18, ADCY6, ADD3, ADGRA2, ADGRB3, ADGRL1, ADGRL2, ADGRL3, ADRA2C, AEBP2, AGO1, AGO2, AGO3, AHCYL1, AHR, AIFM3, AJAP1, ALK, AMOTL2, AMPH, ANKIB1, ANKRD27, ANKRD52, ANP32B, ANTXR2, ANXA11, AP2B1, APPL1, ARCN1, AREL1, ARFGEF3, ARHGAP24, ARHGAP29, ARHGDIA, ARHGEF12, ARHGEF3, ARID2, ARID3A, ARID4A, ARID5B, ARL10, ARL4C, ARPC5L, ARPP19, ARRDC3, ARSJ, ASPN, ASPNAT, ASTN1, ATF2, ATF7IP, ATG16L1, ATG7, ATG9A, ATOH8, ATP2B4, ATP6V1C1, ATP8A1, ATP9A, ATXN1, ATXN1L, ATXN3, AVIL, AZIN1, B4GALNT1, BACH2, BASP1, BCAT2, BCL2, BCL2L11, BCL2L13, BCR, BEND4, BICD1, BICD2, BICRAL, BMP2K, BNC2, BNIP3, BOD1L1, BRINP2, BRMS1L, BRPF3, BRWD1, BRWD3, BSDC1, BTBD3, C1GALT1, C1orf198, C2CD2, C8orf44-SGK3, CABLES1, CACNA1B, CACNA1C, CACNA2D1, CACNA2D2, CACNB1, CACNB4, CADM1, CADM2, CAMK2N1, CAMKK2, CAMSAP2, CAPN5, CAPNS1, CASP2, CASTOR2, CBARP, CBFA2T3, CBLN4, CBX2, CBX5, CBX6, CCDC88A, CCDC88C, CCDC92, CCND2, CCND3, CCNG2, CCNJ, CCNY, CD164, CD248, CDC27, CDC37, CDC42BPA, CDC42BPB, CDC42BPG, CDH20, CDH7, CDK5R2, CDYL2, CELF1, CELF2, CELF6, CELSR1, CELSR2, CELSR3, CEP170, CEP170B, CEP83, CEP85L, CEP97, CERS2, CFL1, CHAMP1, CHIC1, CHMP1B, CHMP2B, CHST1, CHST10, CLIC5, CLOCK, CLPTM1L, CLVS1, CLVS2, CNIH4, CNN3, CNNM3, CNOT6L, CNPY3, CNTN6, COA4, COBL, COBLL1, COG3, COL13A1, COL25A1, COL9A1, CORO1C, CORO2B, CPEB1, CPEB4, CPSF6, CPSF7, CREB1, CREB3L2, CREBRF, CRKL, CSNK1D, CSRNP1, CSRNP3, CTDP1, CTDSP1, CTNND1, CTSB, CTTN, CUL4A, CXADR, CYB561D1, CYGB, CYRIB, DAAM1, DAB1, DAB2IP, DCHS1, DCUN1D1, DCUN1D3, DCX, DDAH1, DDHD1, DDI2, DENND2C, DENND6A, DENR, DEPTOR, DERL2, DGCR2, DGKH, DHCR24, DIXDC1, DLAT, DLGAP2, DMRT3, DMXL1, DNAAF9, DNAJC30, DOCK1, DOCK4, DOCK9, DOK4, DPY19L3, DPYSL5, DRGX, DSCAM, DUSP22, DUSP4, DYNC1LI2, DYRK2, E2F5, EBF1, EBF3, EDC3, EDEM1, EEA1, EFNB2, EGR3, EI24, EIF2S1, EIF3J, EIF4EBP2, EIF5, ELAVL2, ELAVL4, ELL, ELL2, ELMO1, ELOVL2, EMILIN2, EML5, ENTPD1, EP300, EPAS1, EPB41L3, EPB41L4B, EPHA3, ERC2, ERLIN1, ERO1B, ESRRG, ESYT1, ETF1, ETNK2, ETV3, EVI5, EVI5L, EXT1, EZR, F13A1, FAF2, FAM110B, FAM131A, FAM149B1, FAM167A, FAM168A, FAM171A1, FAM222B, FAM43A, FAM53C, FAM78A, FAM81A, FARP1, FAT3, FBXL4, FBXO33, FBXO41, FBXO42, FBXW11, FEM1B, FEM1C, FGF14, FGF9, FHL1, FIBCD1, FILIP1, FLOT1, FMR1, FNBP1, FNDC3B, FOSL2, FOXF2, FOXK2, FOXN3, FOXO1, FOXO3, FOXO4, FOXP2, FOXQ1, FREM1, FRMD4A, FRMD5, FRMPD4, FRS2, FTCDNL1, FURIN, FUT4, FUT9, FXR1, FYCO1, FYN, FYTTD1, FZD3, G6PC2, GAB2, GAB4, GABPB2, GABRB1, GAD2, GALNT2, GAN, GAP43, GCNT1, GCNT4, GDNF, GGA2, GID4, GINM1, GIT1, GJA3, GK, GLB1L, GNAI3, GNAQ, GPC3, GPHN, GPM6A, GPM6B, GPR155, GPR22, GPR39, GPR85, GPRASP1, GPRASP2, GPRC5B, GPRC5C, GRAMD2A, GRB2, GREB1, GRHL2, GRIA1, GRID1, GRID2, GRM5, GULP1, GXYLT1, HAS2, HBEGF, HBP1, HCN4, HDAC7, HDAC9, HECW2, HES1, HHIP, HOMER1, HOOK3, HOXA5, HS3ST1, HSPA13, HSPA2, HYCC2, IDS, IFT88, IGDCC3, IGF1R, IGF2BP1, IGSF11, IGSF3, ILRUN, INAVA, INPP5A, INSIG2, INTS13, INTS6, INTU, IPO9, IRF6, IRS1, ISL1, ITPR1, ITPR2, JADE2, JAZF1, JMJD1C, JMJD6, KAT7, KCNC3, KCNH5, KCNJ13, KCNJ14, KCNJ6, KCNK10, KCTD16, KCTD2, KCTD7, KDELR1, KDELR2, KDM6A, KIAA1217, KIF19, KIF5A, KLF13, KLF3, KLHDC10, KLHL18, KLHL2, KLHL7, KLHL8, KMT2A, KPNA3, KPNB1, KRAS, KTN1, L1CAM, LAMC1, LARP4B, LAS1L, LCOR, LCP1, LDB1, LDB2, LDB3, LDLRAD4, LGI1, LHX1, LHX3, LIMS1, LMNB2, LMOD1, LMTK1, LMTK2, LMTK3, LNX2, LRCH2, LRIG1, LRRC3, LSM14A, LUZP1, MAB21L2, MACIR, MACO1, MAF, MAGEL2, MAGI1, MAGI3, MAK, MAP2K1, MAP2K3, MAP3K2, MAP3K3, MAP4K2, MAPRE1, MARCHF3, MBNL1, MBNL2, MCF2, MCTP2, MDM4, MECOM, MED1, MED12L, MED14, MEF2D, MFAP3, MFHAS1, MFRP, MGAT2, MGAT5, MITF, MLLT1, MOB1B, MON2, MORF4L1, MORF4L2, MPP1, MRAS, MRTFB, MSN, MTCH2, MTDH, MTF1, MTMR12, MTMR3, MTOR, MTSS1, MTURN, MYADM, MYB, MYCBP2, MYO16, MYO19, MYO1C, MYO1D, MYO5B, MYOZ2, MYRIP, N4BP1, NAA50, NACC1, NAGPA, NAMPT, NANOS1, NCALD, NCKAP1, NDRG1, NEUROD4, NEXMIF, NF1, NHLH2, NHLRC3, NIPBL, NKAP, NKAPL, NLGN2, NOP9, NOVA1, NOVA2, NPNT, NPTX1, NPTX2, NR4A3, NRN1, NSG1, NT5DC3, NTN4, NUAK1, NUFIP2, NUMB, NUP37, NUS1, OGDH, OGFR, OGT, ONECUT2, ONECUT3, OPCML, OR51E2, OVOL1, OXSR1, PAFAH1B1, PAIP1, PAIP2, PAK1, PAK3, PAN3, PAPPA, PAQR8, PARD3B, PAX5, PAX6, PBX2, PC, PCDH10, PCDH11Y, PCDH17, PCDH8, PCGF5, PCLO, PCMT1, PCMTD1, PCNX1, PCSK5, PDCD6, PDE7B, PDE8B, PDGFRA, PDIA4, PDK2, PDXDC1, PDZD8, PET117, PFN1, PGAP1, PGAP4, PGGT1B, PHACTR4, PHAF1, PHF12, PHF13, PHF20L1, PHF21B, PHIP, PHLDB1, PHYHIPL, PIAS1, PIK3C2A, PIK3CA, PIK3R1, PKN2, PLAGL1, PLCB4, PLCG1, PLEKHA7, PLEKHA8, PLEKHM1, PLOD2, PLPBP, PLPPR4, PLXDC2, PLXNA3, PMEPA1, PNPLA8, POLR3G, POU2F2, POU2F3, POU4F1, PPFIBP1, PPIL1, PPM1F, PPM1L, PPP1R11, PPP1R12A, PPP1R12C, PPP1R15B, PPP1R9B, PPP3CA, PPP3R1, PPP4R2, PPP4R3A, PRC1, PRDM1, PRDM16, PRELID3B, PREPL, PRIMA1, PRKAR1A, PRKCE, PRM2, PRR11, PRR3, PRRG1, PRRT3, PRRX1, PTAR1, PTCHD1, PTGER3, PTGR3, PTP4A1, PTPN4, PTPN9, PTPRG, PURA, PYGO2, QKI, RAB10, RAB11FIP5, RAB21, RAB23, RAB27A, RAB2A, RAB35, RAB3C, RAB6B, RAB8B, RABIF, RAC1, RAD23B, RAD51, RALGPS1, RALGPS2, RAP1GAP2, RAP2B, RAPGEF4, RARG, RASA1, RASSF8, RBM48, RCC2, RCOR1, RDH10, RDX, REEP1, REEP2, REPS2, RETREG1, REV1, RFTN1, RGS17, RGS2, RHOBTB1, RHPN2, RICTOR, RILPL1, RIMKLA, RIMS3, RIMS4, RITA1, RNF112, RNF121, RNF130, RNF139, RNF144B, RNF152, RNF183, RNF208, RNF217, RPL36A-HNRNPH2, RPS6KA6, RSF1, RTL6, RUFY2, RUNDC3B, RWDD4, RYK, S1PR1, SAMD12, SAP30L, SATB2, SBDS, SCAI, SCAMP3, SCARB1, SCN1A, SCN2A, SCN3A, SCN9A, SCRT1, SCUBE3, SCYL3, SDC2, SEC62, SECISBP2L, SELENOI, SEMA6A, SEPTIN11, SESN3, SEZ6L2, SGK3, SH3BGRL3, SH3BP5, SH3KBP1, SH3PXD2B, SH3RF2, SHC1, SHC4, SHOX2, SIK1, SINHCAF, SIRAL2, SLAIN2, SLC10A3, SLC10A7, SLC12A5, SLC12A6, SLC16A13, SLC16A7, SLC16A9, SLC18A3, SLC1A1, SLC22A23, SLC22A5, SLC24A4, SLC25A1, SLC25A25, SLC25A42, SLC25A51, SLC2A13, SLC30A10, SLC30A9, SLC33A1, SLC35A1, SLC35A2, SLC35B4, SLC35C1, SLC35E4, SLC35G1, SLC38A4, SLC39A1, SLC39A13, SLC43A2, SLC44A2, SLC61A1, SLC6A6, SLC6A9, SLC7A14, SLC7A8, SLC8A1, SLC9A2, SLCO3A1, SLCO4C1, SLF2, SLITRK2, SLITRK4, SMAD1, SMAD7, SMCR8, SMIM14, SNAP23, SNX16, SNX17, SNX29, SNX30, SOCS6, SOCS7, SORT1, SOS1, SOX5, SOX6, SP3, SP8, SPAST, SPATS2L, SPECC1, SPEN, SPIN1, SPPL2A, SPRY3, SPSB1, SSC4D, ST3GAL2, ST3GAL3, ST3GAL6, ST6GALNAC3, ST7, ST8SIA3, STAG1, STARD7, STK17B, STK26, STK35, STMN2, STMND1, STN1, STOX2, SUN2, SURF2, SV2C, SYNE2, TACC1, TACR3, TAF15, TAF4, TAF4B, TAOK1, TAPT1, TARBP1, TBC1D22B, TBR1, TBX1, TBX15, TCF19, TCF4, TCF7L2, TEAD1, TENM4, TES, TFAP2B, TFDP2, TGFBR1, THBS2, TIAM1, TLL1, TLN1, TM9SF4, TMBIM6, TMEM115, TMEM127, TMEM145, TMEM163, TMEM169, TMEM170B, TMEM178B, TMEM198, TMEM203, TMEM218, TMEM50B, TMEM86A, TMEM97, TMX1, TMX4, TNFAIP8, TNIK, TNKS2, TNRC6A, TNRC6B, TNS1, TNS3, TOX, TOX3, TP53INP1, TP53INP2, TPD52, TPM1, TPM2, TRABD2B, TRIB3, TRIM44, TRIM71, TRIO, TRPM3, TSC22D2, TSC22D3, TSKU, TSPAN14, TSPAN4, TSPAN9, TSPOAP1, TTBK2, TTYH3, TUT4, UBE2G1, UBE2K, UBE2L3, UBE2W, UBXN10, UCK2, UMAD1, UNC13C, UNC5D, UNKL, UPRT, USF3, USP13, USP44, USP5, USP6, VAMP3, VANGL2, VAT1, VAT1L, VCL, VGLL3, VLDLR, VPS26B, VPS53, WASF2, WDR47, WDR82, WHR1, WIPI2, WNK2, XIAP, XKR4, XKR7, YES1, YIPF4, YWHAE, YWHAG, ZBTB20, ZBTB37, ZBTB41, ZBTB7A, ZCCHC14, ZDHHC17, ZDHHC2, ZDHHC5, ZEB1, ZFAND4, ZFAND5, ZFC3H1, ZFHX4, ZFP36L1, ZHX1, ZHX2, ZIC2, ZIC3, ZNF322, ZNF398, ZNF449, ZNF496, ZNF532, ZNF609, ZNF697, ZNF704, ZNRF1

Column: MCO2-6-e70368-s003.xlsx-animal_TFDB-TF
Genes (392): AIRE, AR, ARID2, ARID3A, ARID5A, ARNT2, ASCL1, ASCL2, ATF2, ATF3, ATF5, ATOH7, ATOH8, BARHL1, BARX2, BCL11A, BCL3, BCL6, BCL6B, BCOR, BHLHE40, BHLHE41, BMI1, BRCA1, BRD3, BRD4, BRD7, BTAF1, CBFB, CBX3, CDK7, CDK8, CDK9, CDX2, CEBPA, CEBPB, CEBPD, CENPA, CENPB, CHD1, CIITA, CLOCK, CREB1, CREBBP, CTBP2, CTCF, CTCFL, DDX5, DUX4, E2F1, E2F4, E2F7, EBF1, EED, EGR1, EGR2, EGR3, EGR4, EHF, ELF1, ELF5, ELK3, ELL2, ELSPBP1, EOMES, EP300, EPAS1, EPOP, ERG, ERMAP, ESR1, ESR2, ESRRA, ESRRG, ETS1, ETV4, ETV5, ETV7, EWSR1, EZH1, EZH2, FLI1, FOS, FOSL1, FOXA1, FOXA2, FOXA3, FOXF1, FOXG1, FOXK1, FOXK2, FOXM1, FOXO3, FOXP1, FOXP2, GABPA, GATA1, GATA2, GATA3, GATA4, GLI1, GLI2, GLI3, GLIS3, GLYR1, GMEB1, GTF2B, GTF2I, GTF3A, GTF3C2, GUCY2D, HAND1, HAND2, HCFC1, HDAC2, HDAC6, HDX, HEY1, HEY2, HHEX, HIC1, HIF1A, HIVEP2, HNF1B, HNF4A, HNF4G, HOXA1, HOXA9, HOXB8, HOXB9, HOXC9, HSF1, HSF2, HSF4, ICE2, IKZF1, IL6, INSM1, IRF1, IRF3, IRF5, JMJD6, JUN, JUND, KAT2B, KAT5, KDM1A, KDM5A, KDM5B, KLF1, KLF11, KLF13, KLF15, KLF16, KLF3, KLF4, KLF5, KLF6, KLF7, KLF9, KMT2A, LCOR, LIN9, LMNB1, LMO2, LYL1, MAF, MAFA, MAFB, MAFF, MAFG, MAX, MAZ, MBD3, MED1, MED12, MEF2D, MEIS3, MITF, MRE11, MXI1, MYB, MYC, MYF6, MYH11, MYOD1, MZF1, NANOG, NCOR2, NEUROD1, NEUROD2, NEUROG3, NF1, NFAT5, NFATC1, NFE2L2, NFIA, NFIC, NFIX, NFYA, NFYB, NFYC, NHLH1, NHLH2, NKX2-1, NKX2-8, NOTCH1, NR0B1, NR1H4, NR1I3, NR2C1, NR2C2, NR2F2, NR2F6, NR3C1, NR5A2, NRF1, NRIP1, NSD2, OLIG3, ORC1, OSR2, OTX2, PATZ1, PAX3, PAX5, PAX6, PBX1, PBX3, PCGF2, PGR, PHF8, PKNOX2, PLAG1, PLAGL1, PML, POLR2A, POU2F1, POU3F1, POU5F1, PPARG, PPARGC1A, PRAME, PRDM1, PRKDC, PURA, RAC3, RAD21, RARA, RARB, RARG, RB1, RBCK1, RBL2, RBPJ, RCOR1, RELA, REPIN1, REST, RFX1, RFX2, RFX3, RFX4, RFX5, RNF2, RREB1, RUNX1, RUNX1T1, RUNX2, RUNX3, RXRA, RXRG, SALL4, SAP30, SETDB1, SIN3A, SIX5, SMAD1, SMAD2, SMAD3, SMAD4, SMARCA4, SMARCB1, SMC1A, SMC3, SNAI3, SOAT1, SOX10, SOX17, SOX2, SOX30, SOX9, SP1, SP2, SP3, SP4, SP7, SP8, SPI1, SPIB, SPZ1, SREBF1, SREBF2, SRF, STAG1, STAT1, STAT2, STAT3, STAT4, STAT5A, STAT5B, STAT6, SUMO1, SUMO2, SUZ12, TAF1, TAF3, TAL1, TBL1X, TBL1XR1, TBP, TBX5, TBXT, TCF12, TCF15, TCF21, TCF3, TCF4, TEAD3, TEAD4, TFAP2A, TFAP2B, TFAP2C, TFAP2E, TFAP4, TFE3, TGIF2, TGIF2LX, THAP11, THRA, THRB, TLX1, TOP1, TP53, TP73, TRIM24, TRIM28, TTF2, UBP1, UBTF, USF1, USF2, VDR, VEZF1, WT1, XBP1, YBX1, YBX2, YY1, ZBED6, ZBTB17, ZBTB18, ZBTB3, ZBTB33, ZBTB4, ZBTB6, ZBTB7A, ZBTB7B, ZBTB7C, ZC3H8, ZFP42, ZIC1, ZIC2, ZKSCAN4, ZNF143, ZNF148, ZNF202, ZNF219, ZNF250, ZNF263, ZNF274, ZNF280D, ZNF281, ZNF350, ZNF384, ZNF423, ZNF524, ZNF691, ZNF740, ZNF75A, ZNF76, ZNF92
